Gene lists read by software from the paper's tables and supplementary files (Rummagene). Names were converted to human gene symbols, whatever the organism studied; row order is not kept.

Genes (16): CRY2 PER2 BMAL1 RORA VIP BMAL2 PER3 VIPR2 BHLHE41 PER1 NPAS2 NR1D1 CLOCK TIMELESS ADCYAP1 CSNK1E
Column: 12986_2025_1030_MOESM1_ESM.docx-0-Gene

Paper: PMC12664268
